Source: Rummagene, which extracts columns of genes from supplementary tables. Genes are given as human symbols even where the study used another organism, and not in the table's order.

Genes (21): BCL11B FOXG1 SOX2 MAP2 ARL13B POU5F1 WDR62 LMNA MKI67 CDK5RAP2 TBR1 TUBA1A CETN2 SYP NANOG TJP1 SATB2 TUBB3 GFAP MYC RBFOX3
Column: elife-81716.nxml--Antibody
Caption: ARL13BBCATBCL11BCDK5RAP2CETN2DYKDDDDK [FLAG]FOXG1GABAGFAPGM 130 (GOLGA2)Alexa Fluor 488Golgin97 (GOLGA1)LMNAMAP2MKI67MYCNANOGNESTINOCT4PCTNPH3RBFOX3SATB2SOX2SSEA4SYPTBR1TRA-1–60TUBA1ATUBB3WDR62ZO-1

Paper: PMC10241521
